Paper: PMC9258689
Source: Rummagene, which extracts columns of genes from supplementary tables. Genes are given as human symbols even where the study used another organism, and not in the table's order.

Column: rbac040_supplementary_data.docx-0-Gene_symbol
Caption: treatment with 100 μM Ni2+ for 12, 24 and 48 h, respectively (Fig. 1, **Supplementary Tables S1–S3**)  Click here for additional data file
Genes (157): AARS1 ACACA ACO1 ACOT2 ACOT9 ACTR2 ALDH18A1 ALDH3A2 ANXA11 ANXA3 ASNS ATP5MG ATP6V1D AVIL BCAT1 C1QBP CDC42EP1 CDIPT COL1A1 COL4A1 COL4A2 COL5A1 COPB1 CR1L CSF1 CTH CYP51A1 DLD DNAJA2 DNAJA3 DNAJC21 DPH2 DPM1 ECHDC1 EGLN1 EIF2B5 EIF3L EIF3M EIF5 ELOC ELP1 EML4 EPHA2 ERO1B FADS1 FAH FAM114A2 FBXO22 FDPS FECH FKBP11 FOCAD FTH1 GET3 GFUS GHITM GNPNAT1 H1-2 HINT2 HSD17B10 HYOU1 IFITM2 IGF2BP1 INTS2 ITGAV KIFAP3 KRT75 LAP3 LBH LGALSL LIPI LPIN3 LRRC59 LSS MAK16 MAP1B MAPK1 MDP1 MIA3 MKI67 MORF4L1 MTARC2 MTCH2 MYDGF NAA25 NARS1 NIF3L1 NOL11 NUCB2 OGA OSTF1 OTUD6B PDAP1 PHGDH PLCH1 PPL PPP5C PSAT1 PSPH PTBP1 RAB18 RAD50 RAP1B RARS1 RBPJ RHBDD1 RNF213 RPL10A RPL12 RPL17 RPL18A RPL19 RPL21 RPL22L1 RPL30 RPL31 RPL38 RPL4 RPL7L1 RPL8 RPL9 RPLP1 RPS12 RPS17 RPS18 RPS26 RPS27 RPS5 RRM2 RTN3 SIGMAR1 SLC16A1 SLC1A4 SLC25A12 SLC25A40 SLC2A1 SLC3A2 SNRPC SPOUT1 SRI SRM STARD5 STOM SURF6 TIGAR TNPO1 TSC22D1 TSR1 TSR3 TXNIP TXNRD1 UFL1 UTP3 VPS16 WARS1 YARS1 ZC3HAV1
